Source: Rummagene, which extracts columns of genes from supplementary tables. Genes are given as human symbols even where the study used another organism, and not in the table's order.

Genes (98): PTGDR2, SHBG, SREBF2, RORC, BCHE, SRD5A2, HSF1, CYP19A1, ACHE, MMP3, ESR1, PTPRF, NR3C1, SRD5A1, RORA, POLA1, NR1I3, AMPD2, FABP1, PTGS2, AGTR1, ESR2, SCD, AR, PPARG, PGR, FABP4, PPARD, SLC22A6, PPARA, CTSA, PLA2G1B, NR1H4, CD81, PTGIR, CHRM2, PREP, PTPN6, CDC25A, CES2, FABP5, CYP17A1, PTPN1, GPBAR1, GLUL, CYP2C19, PTGER2, MDM2, MAPK3, GRIK2, PTGS1, ADORA3, NPC1L1, G6PD, ECE1, SLC6A2, ITGAL, PTGES, SLC6A3, PDE4D, PTPN11, GRIK1, NR1H3, ACP1, TOP1, MMP1, EDNRA, CNR1, PRKCH, TRPV1, HSD11B1, FABP3, CYP51A1, AKR1B10, SERPINA6, LTB4R, TOP2A, ALOX5, FAAH, FFAR1, CDC25B, PTGER4, BACE1, PTPN2, POLB, HSD11B2, NR3C2, CES1, TERT, IL6, PTGER1, ALOX5AP, MMP2, SLC6A4, SIGMAR1, IDO1, NOS2, HMGCR
Column: 40001_2025_Article_2794.nxml-Table_1-Target

Genes (658): TNFRSF21, COL1A1, SERF2, LMO4, FOXP4, SMC1A, TMED3, TNC, EPCAM, IFI27, PTPA, RPL30, ATP5MF, SLC7A5, XPO5, HSP90B1, PROM2, SEPHS1, AHSA1, SULF1, PPP4R3B, MCM4, SNRPD3, CD276, SSR4, SPINT2, CCN2, COPB2, MUC5B, ATP5MC2, PLPP2, DDX6, TFRC, ANP32E, SAE1, SRSF10, CSE1L, ATP2C1, SLC5A6, ATP5MG, IGLL5, PYGO2, GMPS, FGFR2, MKI67, NACC1, TPX2, FBL, HNRNPU, DKC1, NOP53, MSH6, PSMB4, PTBP3, ARF6, CAD, HLA-DQA1, CYRIB, PFN1, CD9, SELENOW, KRT16, SFRP1, ATP6V1A, MSLN, SLC35B2, CCT3, SEC13, MEX3A, TRIM2, SND1, HTATSF1, PLAU, PRSS8, IRAK1, TAP1, JPT2, ARF1, MTHFD2, FADS2, PMEPA1, PTPRF, AARD, ILRUN, ADGRG1, RBBP4, GNL2, ELAPOR1, ERH, UBE2Q1, MARCKS, HSPA8, SF3B4, RANGAP1, PRXL2A, CLSTN1, USP5, COX6C, CKAP5, SARAF, KRT8, NCAPD2, CXCL9, MMP9, ODC1, HLA-DRB1, BOP1, HLA-DPB1, GRN, TIMP1, SEC61A1, DHTKD1, NOP58, KRT6A, PSMD2, KRT7, SERINC2, PERP, UQCRH, ZNF146, ELOB, S100A9, MPZL1, LCP1, JCHAIN, HLA-DRB5, HSPA4, PFN2, YES1, CLDN7, WARS1, OLFM4, ADRM1, TRPS1, CRYBG1, AGO2, LGALS3BP, FOXK2, COL1A2, EIF2AK1, NUTF2, ADAR, ACTR3, XPOT, CSTB, SERP1, PRDX1, CDK2AP1, DAP3, PPM1G, EMC10, HLA-DRA, EIF4A3, MTPN, ITPRID2, SLC34A2, TOP2A, NRAS, HDAC2, ERBB3, CCDC6, TM4SF1, CHPF, STARD7, SSRP1, MARCKSL1, SDC1, OGA, PRDX4, MYBL2, OAS3, SDHC, PRDX2, CXCL16, RRBP1, SLC2A1, NT5DC2, CDC20, CUTA, NECTIN2, C1QBP, COTL1, TLE5, SMC4, SPINT1, TRIM29, MYO5B, CAPZA1, PRCC, DEK, RPL7L1, CKAP4, PPIB, STMN1, SMG5, OSTC, MCM7, MAGED1, RAN, PPP1R14B, RBM8A, PFKP, PSMB8, TXN, CAPRIN1, LYZ, SHMT2, S100A14, CBX1, SACK1H, CANT1, NONO, CYB561, TUBA1A, RANBP1, GPAT4, HLA-DQB1, ANLN, NUCKS1, SYAP1, GOLM1, PRELID3B, KDELR2, GLO1, AHCY, SRP72, SYNCRIP, NBN, ACTG1, DSC2, ATP5F1C, CALU, MCM6, FSCN1, KRT23, HACD2, PSMB5, GNAS, NAXE, RRM1, OAS2, EIF2AK2, RPS17, CCT5, AGRN, SLC7A1, S100A2, SELENON, CDH1, CD82, DYNLL1, SQLE, FZD7, HLA-B, PRKDC, SLPI, DSP, TMEM132A, GRK2, OLA1, SERPINH1, PADI2, MUCL1, ATP5F1B, CCT2, SOX9, MRPL3, ATP5F1E, TM9SF2, STT3A, HYOU1, MX1, FNDC1, LAMB3, DAG1, MYO10, ELF5, UFC1, TSN, MCM2, OST4, PPT1, CRABP2, URI1, TMEM123, CBX3, NCBP2, TTLL12, ADSS2, LAPTM5, ALDH18A1, SUMO1, MGAT5, ENAH, ACSL3, UBQLN4, POSTN, SERPINA1, ATF7IP, GID8, CASP14, KDM5B, SMARCC1, HDLBP, CACYBP, RAB10, GFUS, NAA50, GTPBP4, UBB, YKT6, COL5A2, JPT1, LSR, CCT8, PDIA3, CMTM6, ACTL6A, DEPP1, PSMA5, NOLC1, COX6B1, RPN1, PLOD2, CTSB, SNU13, PPP1CB, LAPTM4B, TMCO1, SCAMP3, ST14, CCT4, UBE2L6, PYCR1, SSR1, STAT1, EPRS1, TPM3, KDM1A, HSPA1B, NUDT5, PGK1, SUCO, PTOV1, APH1A, CALR, CTSS, FDCSP, RAD21, AZIN1, ARF5, CCN1, CLDN4, ALYREF, SELENOF, TRIR, FKBP4, MTCH2, TTYH3, EGFR, ATP6V0B, PTGFRN, HSPH1, RCC2, ACP5, TMSB10, GAPDH, GCN1, PCNA, LAMP2, TACSTD2, MCRIP1, CAVIN1, S100A11, SOX4, TARS1, FH, USP1, SRPRA, ATAD2, EIF2S3, ATIC, ATP5MC3, CALML5, ITM2C, MAL2, TRAM1, LTAP1, SEM1, EHF, PDIA6, PSMB3, NRDC, NUP210, DSG2, ILF2, ECPAS, GM2A, HMGA1, H2AZ1, TMEM9, BUB3, CHI3L2, MTDH, CYP1B1, NSD2, SMARCA4, CXCL10, LAD1, IGSF3, KRT18, VTCN1, PHGDH, MCM3, S100A8, NDUFB9, RARRES1, DDOST, TFAP2A, ARPC1B, PLOD3, COL3A1, MUC1, APP, PTDSS1, TASOR2, PABPC1, LRRC59, PLOD1, ABCE1, EPHB3, VCAN, HMGN1, MRPL37, JUP, EIF6, BZW2, PEG10, MRPL51, SGPL1, TPI1, SLC25A5, UGGT1, KPNB1, ATP5PB, ITGB2, CCT6A, MLF2, PRLR, ARL6IP1, P4HB, SRP9, TES, TRAF4, CHI3L1, TAPBP, GART, NECTIN4, EZR, PDIA4, LAMC2, TMED9, HMGB2, S100A1, RAB25, RPN2, PSMC4, TUBA1C, TOR1AIP2, GSTP1, SH3BGRL3, KLHDC3, FOXC1, CAPG, PHB1, GANAB, CDC123, RNPS1, SSR3, YWHAZ, CXCR4, NUP205, CYC1, IRF6, COL11A1, BANF1, FOXM1, MELTF, SPP1, KRT6B, SLC39A7, RETREG2, SRPK1, CD44, HACD3, RDH10, SLC25A39, COL5A1, SUMO2, VAMP8, PUF60, CD14, KPNA2, PTPRK, GRB2, SEPHS2, LSM4, GBP1, FAT1, KRT81, BUD23, HLA-A, ZDHHC20, COPG1, TOMM20, TAGLN2, PSMD4, PKM, IGF2, GALNT1, PLP2, SET, LMNB2, NSD3, SFT2D2, CFL1, CPNE3, POGK, DNAJB11, MXRA5, CD74, NIPSNAP2, GDI2, NHERF1, HM13, PRPF19, GABRP, POLD2, PSMA4, MMP7, SMR3B, FDPS, CBX5, RTF2, GPRC5A, TMPO, CDK16, ENO1, TFAP2C, EIF5A, CENPF, PARP1, ATP1B1, HSP90AB1, TP53BP2, DHCR7, TUBB, COL2A1, THY1, ARPC5, ATP1A1, EHMT2, NUP62, TMED2, PAPSS1, PPP1R1B, DNAJA1, PSME4, PTK7, TUBA1B, DESI2, RNF187, DTX3L, MYH14, GPI, PSMB2, GLYR1, SMS, PSME2, STEAP3, IDH2, ATP5F1A, TRIB1, DERL1, MDK, PPP1CA, SFN, LY6E, NCSTN, BGN, CYCS, QSOX1, KRT17, CTSC, PAICS, DHCR24, DCAF7, SERPINE2, TUBB4B, SSR2, SLC38A1, FN1, PECAM1, ITPR2, AMD1, F11R, COPA, ATP5PD, AFDN, MAGT1, TCF3, DAP, MAVS, HNRNPAB, CLNS1A, DNMT1, LPCAT1, VIRMA, CLTC, TFDP1, SLC52A2, IFI6, ST6GAL1, HSP90AA1, TPD52, RTRAF, LRPPRC, CP, ACTR2, LTF, STIP1, VPS35, CERS2, MMP11, HDGF, CD24, SNRPB, SRPRB, HSPD1, HMGB3, PPP4C, HSPE1, C1QB, SLC35E1, C1QA, SLC12A2, RACK1, TRIM44, PROM1, CANX, CLPTM1L, KRT19, FXYD3, VDAC3, ESRP1, CDH3, C1QC, TOMM70
Column: 40001_2025_2794_MOESM4_ESM.xlsx-up_cancer_vs_normal-Supplementary_table_1_The_list_of_DEGs_in_TNBC_versus_normal_tissues

Genes (556): TNS1, PPARG, ALDH1A1, PTPRB, NXF1, GYG2, UBE2V1, SLC7A2, STARD9, DAAM2, CRTAP, BTNL9, FASN, FADS3, NRP1, NTN4, PLS3, PHLDB1, PAN2, TBX3, LTBP3, GBA2, ABL1, SYNPO2, HSPB6, ACACB, ADAMTS1, DDR2, G0S2, ADAMTSL4, ERRFI1, SLC66A2, SLC19A3, ZFP36, CREBZF, DCN, NR1D1, EML3, CYTH3, RAPGEF3, S1PR1, ADIPOQ, ACSL1, ZSWIM8, CXCL14, LZTR1, NPR1, ITIH5, ABLIM1, ITM2A, CASKIN2, GABARAPL1, STX16, TSPYL2, XAF1, MYLK, TEAD1, EFNB1, ZFP36L2, NKTR, RALGAPA2, PTPRM, SPTBN1, FZD4, ADCY4, AGPAT2, DPT, ARID5A, JUND, ADAMTS4, AKAP12, PLIN4, MAP3K6, ELL2, ARHGEF15, CCL14, ABI3BP, GABRE, KLF4, AKR1C3, GADD45A, MT-ND4L, ALDH2, FSTL3, PPL, ZBTB4, ETS2, SIK2, FAM193B, RPL26, TXNDC5, PTPRS, ARID5B, NFKBIZ, NEDD9, IL1R1, PTPRG, RBP4, EPS8, DAB2IP, PTGIS, TUBGCP6, GFRA1, EIF4A1, FABP4, SEC14L1, KLC1, PLXNB1, DDX17, LIMA1, SERPINF1, SOD3, GSTM2, GBE1, NOTCH4, UTRN, TAGLN, ATF3, C1QTNF1, ANXA1, COL5A3, SEC24C, FSTL1, FMO2, PALM2AKAP2, ACO1, EPAS1, CIDEC, LENG8, ARHGAP29, FOSL2, SAA1, GALNT15, HIPK3, MTARC1, BHLHE40, ACADVL, TNRC6A, CCDC50, ZEB2, FOXN3, PRELP, GLUL, MT-ND1, PTEN, ATP6V0C, ACKR3, RIMKLB, CD248, ANGPTL4, CITED2, LUC7L3, VEGFB, SGSM2, FOS, SORBS3, HSPG2, AOC3, IGF1, STAT5B, MTMR3, DCAF8, SCN4A, MT-CO3, PNISR, EHD2, LIPE, HSD17B4, MMP2, TBC1D9, GAS6, MT2A, AQP7, LAMA5, GIGYF1, LAMC1, SRRM2, CX3CL1, NR4A1, IL6ST, PDGFRA, CEBPD, ZNF117, TIE1, STAT5A, LRRC32, PKD1, MOCS1, ADAMTS9, DOCK9, NISCH, BCL6, C1orf21, PNPLA2, RBM6, TNFRSF1B, CD300LG, PPP1R1A, GPC3, DOCK6, FHL1, CDKN1C, PLIN1, MATR3, PPP1R12C, MT-CYB, CYBRD1, MT1X, CNN1, BOC, MT-ATP8, APOD, FLT1, IRS2, NR2F2, GABBR1, CIRBP, TMT1A, HIF3A, TBC1D2B, CCDC80, SYNPO, IGFBP4, AKR1C1, RBM5, CFLAR, IGFBP3, FNBP4, RGS5, GABARAP, TSKU, MAP1B, MAPK8IP3, NBL1, LPIN1, TCF4, AHNAK, CRIM1, ATP1A2, PPP1R12B, ROBO4, SMTN, ADCY6, SIK1, PLVAP, DGAT2, ADRA2A, ADM, CSF1, YPEL3, CHRDL1, DHRS3, EMP1, MT-ND2, PARM1, NHERF2, SEMA3G, CALCOCO2, PMP22, STOM, HDAC7, ARHGEF40, NFATC4, STAT6, ACTA2, WFS1, SIN3B, LPL, C7, TNXB, SORBS1, CYB5R3, PLSCR4, CST3, FGFR1, RNASE4, AFF1, RERE, PDLIM1, WSB1, FERMT2, RXRA, OGT, NR3C1, MCF2L, SRPX, SRSF11, RPL17, LAMA4, KLF2, MXRA7, CFD, EEF1D, GPX3, SPRY2, CXCL12, ITGA7, CPE, MT-ND3, BTAF1, MAFF, MYH11, TINAGL1, ANKHD1, NPDC1, RPL36A, LTBP4, EIF3L, DLC1, COL14A1, SERPINA3, SLC12A4, USP53, ABCA1, CYB5A, PCK1, LAMB2, PABPN1, ESAM, RALGDS, PLIN2, ISCU, DAB2, MTUS1, BNIP3L, KAT2A, ARHGEF7, CCDC69, MYBPC1, TXNIP, CDKN1A, ANTXR2, PLA2G2A, MT-ND4, TMTC1, PALM, FCGRT, TTLL3, LYVE1, PCGF3, IGFBP6, MAN2C1, ITGA1, AOX1, DDX39B, DUSP1, ZFP36L1, MGLL, NEK9, SMAD3, XBP1, THRA, LRP1, AQP1, AKR1C2, AXL, VAMP2, SLIT3, ROCK2, TSC22D1, PFKFB3, CAV2, IKBKB, ECHDC2, MAN2A2, NNMT, JUN, SFSWAP, ZNF83, TAF1C, CLK1, EGFL7, RASD1, ADCY3, MEDAG, MFAP5, APBB2, RHOT2, KLF9, PHLDA3, CAV1, C11orf96, GPAM, ABCA9, PPP1R15A, RBM33, BTG2, CLDN5, NGRN, F3, HSPB7, GOLGA8A, BMP1, PALMD, TAOK2, UACA, APOL3, APCDD1, SLC2A3, RPS10, NID1, STC2, PDK4, MAOA, SASH1, FKBP5, CTIF, SAMHD1, ACSS2, NTRK2, EZH1, MAN1A1, VWF, ITSN1, BCAM, RPL21, RPS4Y1, IFITM2, ABLIM3, SERPING1, CD36, GGT5, ADD3, TGFBR2, ELOVL5, SIDT2, GSN, DENND3, JUNB, CELF2, IGFBP5, TSC22D3, STEAP4, STAB1, TSPAN4, GNG11, NME1-NME2, CYP4B1, TPCN1, SAA2, ENPP2, CSRNP1, PC, RARRES2, TIMP3, TMEM259, LAMA2, PXN, RETSAT, TPM2, SREK1, CCNL2, AMOTL2, FOSB, NRBP2, RBPMS, SRSF5, CRISPLD2, LMOD1, CALCOCO1, SYNE1, ZFAND5, EFEMP1, MMRN2, RBP7, C2CD2, MATN2, SNRNP70, ARHGEF17, LIFR, SH3D19, PDGFRB, PILRB, LAMA3, ST6GALNAC6, ARRDC2, MBD6, CBX7, HYAL2, EDNRB, PRKAR2B, MYO15B, NLRP1, EEF1G, CLSTN2, TGFBR3, ARGLU1, ANGPTL2, CFH, LIMS2, INHBB, SVEP1, CPM, TRIP10, TIMP4, GOLGA8B, PCSK7, FAM107A, KCTD12, SHANK3, MLXIPL, SPRY1, SH3GLB2, GADD45B, RHOB, CAT, KLF6, CDH5, SOCS3, LMCD1, DMTF1, BLTP1, GHR, FBLN1, TRIOBP, RPS6KA2, PDE2A, PHF1, CCNL1, ILK, FBLN5, PIK3R1, TACC1, MXRA8, APOLD1, EGR1, ABCA8, NFIL3, MT-ATP6, GPD1, ADAM33, ID3, TAX1BP3, TNFRSF14, FBXO31, ZCCHC24, HBB, ADH1B, MLPH, LEP, SPARCL1, MME, PODN, CD34, MIDEAS, KANK2, DST, KDR, PEAR1, ENG, RPL41, F13A1, FOXO1, MYO1C, CD93, MFAP4
Column: 40001_2025_2794_MOESM4_ESM.xlsx-down_cancer_vs_normal-log2FC_-1_000_FC_0_5000_p-value_cut-off_0_05_q-value_cut-off_0_05_Condition_pair_down_cancer_vs_normal

Paper: PMC12219972
